Gene lists read by software from the paper's tables and supplementary files (Rummagene). Names were converted to human gene symbols, whatever the organism studied; row order is not kept.

Genes (7): AKAP7, CASP7, GBP1, SLAMF8, STAT1, TUBA1B, UBE2L6
Column: 12920_2018_376_MOESM7_ESM.xlsx-GCA_T3_vs_T1-geneID
Caption: 1 (ENST00000359156) expression showed a log2 fold change (FC) of − 6.01 (p = 1.0**7**)  Table S4. Differential expression results CD4. (XLSX 272 kb)

Genes (8): ANKRD22, CALHM6, CDR2, FGD2, SLAMF8, UBE2L6, WIPI1, WWP1
Column: 12920_2018_376_MOESM7_ESM.xlsx-GCA_T4_vs_T1-geneID
Caption: 1 (ENST00000359156) expression showed a log2 fold change (FC) of − 6.01 (p = 1.0**7**)  Table S4. Differential expression results CD4. (XLSX 272 kb)

Genes (155): AGFG2, AMPH, ANKRD55, ARID5B, BACC1, BTG1, C2CD2L, CA5B, CACNA1I, CACNB3, CARD11, CARF, CASS4, CCDC12, CCNL2, CD163, CD52, CD55, CDC42SE1, CDIPT, CELF2, CEMIP2, CERS6, CHPT1, COPG1, CSK, DBNL, DCUN1D4, DENND6A, DIP2B, DSEL, DYRK2, EIF3E, ENO2, EPHB6, ETS1, FAM117A, FBXO32, FKBP5, FLNA, GATA3, GET3, GIPC1, GP5, GPCPD1, GPR174, GPR68, GRAP2, GRK6, H2AZ1, HAUS4, HELZ2, HSBP1L1, HSD17B11, HSF2, HYOU1, IFFO2, IL10RA, IL16, IL27RA, IL32, IL6ST, IPCEF1, IRF4, ITGA2, ITGA5, ITGAL, ITGB7, ITK, KATNAL1, KLF7, KLF9, KLHL15, KRT72, KRT73, LAT, LIMK2, LMBR1, LRRN2, LTB, MAST3, MAT2A, MOB3A, MYL12A, MYLIP, NCOR2, NDFIP1, NHERF1, NHSL2, NR1D1, NUDT16, OGT, PID1, PIK3IP1, PIM1, PNP, PPM1M, PPP1R9B, PRDM1, PRKCA, PXYLP1, RASA1, RASSF5, RBM39, RHOF, RIC1, RMDN3, RNF175, RNF213, S1PR1, SAMHD1, SASH3, SATB1, SESN1, SESN3, SH3BGRL3, SHISA5, SLA, SLAMF6, SLC38A1, SLTM, SMAP2, SOCS2, SRPRA, SRSF5, ST6GALNAC6, STX2, SULT1B1, SYDE2, TARS3, TBCB, TEC, TIMD4, TMEM229B, TMF1, TMSB4X, TNFSF8, TRAF1, TRMT2B, TSC22D3, TSLIG2, TSPAN14, TSPYL2, TXK, TXNIP, UFD1, UGCG, UGP2, VIPR1, VPS54, WASF2, XKRX, XPO6, XPOT, YPEL2
Column: 12920_2018_376_MOESM7_ESM.xlsx-GCA_T1_vs_Control_1-geneID
Caption: 1 (ENST00000359156) expression showed a log2 fold change (FC) of − 6.01 (p = 1.0**7**)  Table S4. Differential expression results CD4. (XLSX 272 kb)

Genes (357): ABCD2, ACSL1, ADNP, AGAP2, AGFG2, ANAPC16, ANKRD27, ANKRD55, ANXA6, AP3S1, ARG1, ARID5B, ARL11, ARL4A, ASF1A, ATP8B4, AXIN2, BACC1, BASP1, BCAT1, BCL2A1, BTG1, C16orf54, CACNB3, CARD11, CASP2, CASS4, CBFA2T2, CBX6, CCM2, CCNH, CD163, CD200R1, CD247, CD28, CD40LG, CD44, CD5, CD52, CD53, CD55, CD6, CD69, CD82, CD96, CDK5R1, CDR2, CEACAM4, CEBPD, CELF2, CEMIP2, CEP295, CEP41, CERS6, CHPT1, CIAPIN1, CLEC4E, CLSTN1, CNNM3, COL9A2, CPNE2, CPT1A, CREB5, CREBL2, CREG1, CRIP1, CSF3R, CSK, CXCR3, CXCR4, CXCR5, CYP4F3, CYTIP, DDIT4, DDX24, DENND6A, DEXI, DHRS3, DOP1B, DSEL, DYNLL2, DYRK2, EDEM1, EID1, EIF2S3, EIF3H, EPB41, EPB41L3, ERGIC1, ESYT1, ETS2, EVL, EZR, FAM117A, FBXO32, FCER1A, FCMR, FKBP5, FLT3, FMNL1, FMNL3, FOXO3, FPR2, FXR1, FYB1, GATA3, GCA, GGA2, GGNBP2, GIMAP5, GIPC1, GLG1, GNG10, GPR174, GPR18, GPR183, GPR68, GRAMD2B, GRAP2, GSAP, GTPBP1, HCAR3, HEATR5B, HK2, HKDC1, HMGB1, HMGB2, HNRNPA1, HNRNPH3, HRH2, HSD17B11, IDI1, IFFO2, IFNGR1, IFNGR2, IKBKE, IL10RA, IL16, IL27RA, IL2RG, IL32, IL6ST, INPP4B, INSR, IPCEF1, IQGAP1, IRAG1, IRAK2, IRAK3, IRF4, IRS2, IST1, ITGA5, ITGAL, ITGB7, JDP2, KATNAL1, KCNE1, KDM2A, KDM2B, KIAA0513, KIF22, KLF9, KLHL15, KLHL8, LAT, LBH, LCK, LDLRAD3, LHFPL2, LIMD2, LIMK2, LIN7A, LMBR1, LMO7, LPXN, LRATD2, LRG1, LRRC25, LRRK2, LTB, LY9, MAP3K1, MARVELD1, MCAM, MCEMP1, MME, MPP1, MRPS6, MXD4, MYL12A, MYLIP, MYO18A, NAP1L1, NATD1, NCOR2, NDFIP1, NDRG1, NFIL3, NFKB2, NFKBIA, NHSL2, NIPSNAP1, NKD1, NLRC4, NMD3, NOG, NPL, NR1D1, NUAK2, NUDT16, OASL, OGDH, OPTN, P2RY10, P2RY8, PACS1, PASK, PBX4, PBXIP1, PCBP1, PCGF5, PCTP, PDCD4, PELI2, PER1, PFKFB2, PHC2, PIK3CD, PIK3IP1, PIM1, PNP, POU2F2, PPP1CA, PPP2R5C, PRDM1, PRDX6, PTEN, PVRIG, PXN, PXYLP1, QPCT, RALGDS, RASA1, RASSF5, RBMS1, RBP7, RELB, RFFL, RGCC, RGMB, RHOF, RIPK2, RNF141, RNF144B, RNF214, RNF43, ROBO3, S100A8, S100P, S1PR1, SAMHD1, SAP30, SASH3, SAT1, SBK1, SEMA4C, SEMA4D, SESN1, SESN3, SGK1, SGMS2, SH2D3C, SH3KBP1, SIK3, SLA, SLAMF6, SLC11A1, SLC22A15, SLC25A20, SLC25A23, SLC38A1, SLC4A7, SMAP2, SNX20, SOCS1, SPIDR, SPON1, SPTAN1, SPTBN1, SPTSSB, SRPRA, SSH2, ST6GALNAC6, ST8SIA1, STAM, STAT5B, STK10, SULT1B1, SUN2, SYDE2, TBC1D10C, TBCC, TCF7, TESPA1, THBS1, THRA, TIFA, TIGIT, TIPE1, TLR4, TMEM43, TMEM50B, TMF1, TMPO, TMSB4X, TNFRSF25, TNFSF8, TNIK, TOB1, TPRG1L, TPST1, TRA2B, TRAF1, TRAF3IP3, TRANK1, TRIM4, TSC22D1, TSC22D3, TSPAN14, TSPYL2, TXK, TXNIP, UBA3, UBC, UBE2H, UCP2, UFD1, UGCG, UGP2, UPP1, UXS1, VAPA, VSIR, WASF2, WDSUB1, WHAMM, WNT10A, WNT7A, XKRX, XPC, YPEL2, ZBTB16, ZBTB24, ZBTB7A, ZNF217, ZNF609
Column: 12920_2018_376_MOESM7_ESM.xlsx-GCA_T2_vs_Control_1-geneID
Caption: 1 (ENST00000359156) expression showed a log2 fold change (FC) of − 6.01 (p = 1.0**7**)  Table S4. Differential expression results CD4. (XLSX 272 kb)

Genes (65): ADPRM, AGFG2, AKAP7, AMPH, ANKRD55, BAX, BTG1, CACNA1I, CASS4, CD200R1, CD28, CDC42SE1, CIAPIN1, DAD1, DCK, DENND6A, DSEL, FBXO32, FCER1A, FKBP5, GGNBP2, GIPC1, GPCPD1, GPR174, GRAP2, IL16, IL27RA, IL6ST, IRF4, ITGA5, KLF9, KRT73, LIMK2, LRRN2, MOB3A, MRI1, MYLIP, NCOR2, NDFIP1, NR1D1, PIK3IP1, PNP, RASA1, RASSF5, S1PR1, SESN1, SFMBT2, SLA, SLAMF6, SMAP2, SULT1B1, SYDE2, TARS3, TMEM229B, TNFSF8, TSPAN14, TSPYL2, TXK, TXNIP, WASF2, WDSUB1, XKRX, XPO6, YPEL2, ZNF548
Column: 12920_2018_376_MOESM7_ESM.xlsx-GCA_T3_vs_Control_1-geneID; 12920_2018_376_MOESM7_ESM.xlsx-GCA_T1_vs_Control_2-geneID
Caption: 1 (ENST00000359156) expression showed a log2 fold change (FC) of − 6.01 (p = 1.0**7**)  Table S4. Differential expression results CD4. (XLSX 272 kb)

Genes (297): AAGAB, ADAM10, ADGRE5, AGBL5, AGFG2, ANKRD22, ANKRD55, ANP32A, AQP3, ARG1, ARL11, ATG16L2, ATP6V1G1, ATP8B4, AXIN2, BCAT1, BPI, BTG2, C11orf58, C19orf53, C5AR2, CACNB3, CALHM6, CAMKK2, CASP4, CBX7, CCDC92, CCM2, CCNH, CCNT2, CCR4, CD163, CD28, CD33, CD44, CD5, CD52, CD55, CD82, CD96, CDIPT, CDKN1B, CDR2, CEACAM4, CEACAM8, CELF2, CEMIP2, CFLAR, CHMP1A, CHPT1, CISH, CLEC4E, CNPPD1, COQ9, COX6A1, CPNE2, CPT1A, CREBL2, CRIP1, CRYL1, CTCF, CYP4F3, DAD1, DDIT4, DENND6A, DHRS3, DNAJB1, DSEL, DYRK2, DYSF, EHD4, EID1, EIF3C, EPB41, EPPK1, ERLIN1, ESYT1, ETFB, ETS2, EVL, FAM117A, FAM78A, FAR1, FBXO32, FCER1A, FCGR1A, FGD2, FGD4, FGR, FIP1L1, FKBP15, FKBP5, FOXO1, FPR2, FYB1, GALM, GATA3, GBP1, GCA, GCNT4, GIMAP5, GIPC1, GLUL, GNB4, GPR15, GPR18, GPR183, GSAP, GSTK1, HMGB2, IDI1, IFFO2, IFNGR1, IFNGR2, IFT88, IGF2R, IGFBP4, IKZF1, IL10RA, IL16, IL21R, IL2RG, IL32, IL6ST, INSR, IRAG1, IRF2BP2, IRF4, ISG20, ITGB7, ITPRID2, JDP2, KATNAL1, KIAA0513, KIF22, KLF9, KLHL21, LAT, LEPROTL1, LHFPL2, LIMD2, LIMK2, LIN7A, LMO7, LPCAT2, LRRC25, LRRK2, LRRN2, LTB, LY9, MAP3K1, MAPK9, MARCKSL1, MARVELD1, MAT2A, MBOAT2, MCEMP1, MDH1, MED15, MPO, MRPS25, MRPS6, MX1, MYL12A, MYLIP, NCOR2, NDFIP1, NINJ2, NLRC4, NR1D1, NSD3, NUDT16, OSER1, OXNAD1, P2RX1, P2RY10, P2RY8, PAN2, PASK, PBXIP1, PCBP1, PDCD4, PEBP1, PFKFB2, PIGC, PIK3IP1, PIM1, PNMA1, POU2F2, PPIA, PPP1R16B, PRAM1, PRDM1, PRRG4, PSTPIP2, PTMA, PXYLP1, RAB13, RAB29, RAB44, RASA1, RASGRP4, RASSF5, RBM17, RBM39, RBMS1, RCHY1, RELB, RERE, RFFL, RGCC, RIC1, RNASE2, RNF144B, RPL35, S100A8, S100P, S1PR1, SACK1G, SAP30, SCD, SDC3, SEMA4C, SESN1, SESN3, SGMS2, SIGLEC16, SKAP1, SLA, SLAMF6, SLC22A15, SLC2A5, SMAP2, SNU13, SNX20, SOCS1, SPIDR, SPTLC2, SPTSSB, SRGAP2, SRSF11, SSH2, ST8SIA1, STAM, STARD8, STAT5B, SUN2, TAGLN2, TBCB, TBCC, TFEC, THRA, TIFA, TIPE1, TLE5, TLR4, TMEM50B, TMSB4X, TNFAIP8, TNFSF8, TPR, TPRG1L, TPST1, TRAF3IP3, TRIM22, TSC22D1, TSC22D3, TSLIG2, TSPYL1, TTC14, TTYH2, TXK, TXNIP, UBAP2L, UBASH3B, UBC, UBE2H, UBTF, UCP2, UGCG, UGP2, UPP1, VAMP2, VSIR, WDR89, WNT10A, WNT7A, WWP1, XKRX, XPC, YBX3, ZBTB16, ZBTB24, ZC3HAV1, ZFHX3, ZFYVE16, ZNF302
Column: 12920_2018_376_MOESM7_ESM.xlsx-GCA_T4_vs_Control_1-geneID
Caption: 1 (ENST00000359156) expression showed a log2 fold change (FC) of − 6.01 (p = 1.0**7**)  Table S4. Differential expression results CD4. (XLSX 272 kb)

Genes (376): ABCD2, ABLIM1, ACSL1, ACVR1, ADNP, AGAP2, AGFG2, AKTIP, ALDH1A1, ALOX5, ANAPC16, ANKRD27, ANKRD55, ARHGAP4, ARHGEF6, ARL4A, ARRB2, ASF1A, ATP8B4, ATXN7L3B, AXIN2, BASP1, BCAT1, BCL9L, BRI3, BTG1, C16orf54, C3AR1, CALHM6, CAMK1D, CARD11, CASS4, CBFA2T2, CBLL1, CBR3, CCM2, CCNH, CCR4, CD163, CD2, CD200R1, CD226, CD28, CD40LG, CD44, CD5, CD52, CD55, CD82, CD96, CDA, CDPF1, CDR2, CEACAM4, CEBPB, CEBPD, CELF2, CEP41, CFP, CHD4, CHMP7, CHPT1, CIAPIN1, CLEC2D, CLEC4D, CLEC4E, COG5, COL9A2, COQ9, CREB5, CREBL2, CREG1, CRLF3, CRY1, CRYBG3, CSF3R, CTCF, CXCR5, CYLD, CYP4F3, CYTIP, DAD1, DCK, DDIT4, DDX24, DENND6A, DEXI, DOK3, DSEL, DYNLL2, DYRK2, DYSF, EDEM1, ENSA, EPB41, EPB41L3, ERGIC1, ESYT1, ETS2, EXOC2, FAM117A, FBXO32, FCAR, FCER1A, FCGR2A, FCMR, FFAR2, FKBP5, FLT3, FMNL3, FOXO1, FOXO3, FPR1, FPR2, FYB1, GATA3, GCA, GCNT4, GCSAM, GDF11, GGNBP2, GIMAP5, GIMAP6, GIMAP7, GIPC1, GLG1, GLT1D1, GLUL, GMEB2, GPCPD1, GPR15, GPR174, GPR18, GPR183, GRAP2, HAL, HCAR3, HEATR5B, HKDC1, HMG20A, HMGB2, HNRNPA1, HSD17B11, ICOS, IDI1, IFFO2, IFNGR1, IFNGR2, IKBKE, IL10RA, IL16, IL18, IL23A, IL27RA, IL2RG, IL6ST, INKA2, INPP4B, INSR, INTS4, INTS6L, IQGAP1, IRAG1, IRAK3, IRF2BP2, IRS2, ITGA5, ITGB7, JDP2, KATNAL1, KCNE1, KIAA0513, KLF12, KLF9, KLHL15, LAT, LBH, LCK, LDLRAD3, LHFPL2, LILRA3, LILRA5, LIMD2, LIMK2, LIN7A, LMBR1, LMO7, LPXN, LRATD2, LRG1, LRRK2, LTB, LY9, MAFB, MAGEH1, MAP3K1, MAPRE2, MARCKSL1, MARVELD1, MCAM, MCEMP1, MED23, METTL9, MME, MPP1, MRFAP1L1, MRPS6, MYL12A, MYLIP, NCF1, NCOR2, NDFIP1, NDST1, NEFL, NFIL3, NFKB2, NFKBIA, NIN, NIPAL3, NKD1, NOG, NOL4L, NPL, NR1D1, NUAK2, NUDT16, ORAI1, P2RY10, P2RY8, PACS1, PADI2, PAG1, PASK, PBXIP1, PCBP1, PCTP, PDK4, PELI2, PER1, PFKFB2, PGM2L1, PHC2, PHTF2, PIGC, PIK3CD, PIK3IP1, PLCL1, PNP, POLH, POU2F2, PRDX6, PRKACB, PTEN, PVRIG, PXN, PYGL, QPCT, RANBP9, RASA1, RASSF5, RBL2, RBP7, RCN1, RELB, RFFL, RFX7, RGCC, RNASE2, RNF141, RNF144B, RNF187, RNF43, RUNX1, S100A8, S100P, S1PR1, SALL2, SAP25, SAP30, SEMA4C, SERPINB1, SGMS2, SH2D3C, SIK3, SIPA1L2, SIRPG, SLA, SLAMF6, SLC11A1, SLC12A6, SLC22A15, SLC25A23, SLC4A7, SLC5A3, SMAP2, SNX20, SOCS1, SORT1, SPIDR, SPON1, SPON2, SPTAN1, SPTBN1, SPTSSB, SRGN, SRPRA, SSH2, ST6GALNAC3, ST8SIA1, STAM, STAT5B, STING1, STK4, STS, SUB1, SUN2, SYDE2, SYTL3, TBC1D4, TBCC, TCF7, TDP1, TERF2IP, TESPA1, TFEB, THRA, TIFA, TIGIT, TIPE1, TLE5, TLR4, TMCC3, TMEM170A, TMEM43, TMF1, TMSB4X, TNFAIP8, TNFRSF25, TNFSF8, TNIK, TPST1, TRAF1, TRAF3IP3, TSC22D3, TSPAN14, TSPYL2, TXK, TXNIP, UBA3, UBAC2, UBE2H, UCP2, UGCG, UGP2, UPP1, UQCRC1, UXS1, VSIR, WASF2, WBP11, WDR82, WNT10A, WNT7A, WWP1, XKRX, XPC, YPEL2, ZBTB1, ZBTB16, ZBTB24, ZBTB25, ZC3H12D, ZDHHC7, ZNF217, ZNF548, ZNF592
Column: 12920_2018_376_MOESM7_ESM.xlsx-GCA_T2_vs_Control_2-geneID
Caption: 1 (ENST00000359156) expression showed a log2 fold change (FC) of − 6.01 (p = 1.0**7**)  Table S4. Differential expression results CD4. (XLSX 272 kb)

Genes (281): ABCD2, ADGRE5, ADH5, AGFG2, ANKHD1, ANKRD22, ANKRD55, AQP3, ASF1A, AXIN2, BCAT1, BCL9L, BCS1L, BIRC5, BRCA1, BTG1, BTG2, C16orf54, C3AR1, CALHM6, CASP8AP2, CASS4, CBLL1, CCM2, CCNA2, CCND3, CCNH, CCR4, CD163, CD200R1, CD28, CD40LG, CD44, CD5, CD52, CD82, CD96, CDA, CDC20, CDC6, CDCA5, CDKN1B, CDR2, CELF2, CEMIP2, CENPF, CEP68, CFAP36, CHMP7, CIAPIN1, CLDND1, CLSPN, CREBL2, CRLF3, CRYBG3, CTCF, CXCR5, CYLD, CYP4F3, DAD1, DCK, DDIT4, DENND6A, DHFR, DNAJB1, DRAP1, DSEL, DTL, DYRK2, ELAC2, EMP3, EPB41, EPHA4, ESYT1, ETS2, EVI2A, EVL, FAM117A, FANCA, FBXO32, FCER1A, FCGR1A, FCMR, FKBP5, FLT3, FMNL3, FOXO1, FOXO3, FPR2, FYB1, GATA3, GCA, GCNT4, GCSAM, GIMAP5, GIMAP7, GIPC1, GLUL, GNAS, GPCPD1, GPR15, GPR174, GPR183, GSAP, HBS1L, HMGB2, HPS1, HUWE1, IDI1, IKBKE, IL10RA, IL16, IL18, IL27RA, IL2RG, IL6ST, INSR, IRAG1, ISCU, ISG15, ITGA5, JDP2, KATNAL1, KDM3A, KIAA0513, KLF9, KNL1, LDHB, LEPROTL1, LHFPL2, LILRA3, LILRA5, LIMK2, LIN7A, LMNA, LMNB1, LRATD2, LRRC8D, LRRN2, LTB, LY9, MAP3K1, MAP3K20, MARCKSL1, MBD6, MCAM, MCEMP1, MCM2, MCM4, MKI67, MRPS6, MX1, MYBL2, MYL12A, MYLIP, N4BP1, NCF1, NCOR2, NDRG3, NEFL, NELFCD, NIBAN1, NIPAL3, NKD1, NLRC5, NMT2, NOG, NR1D1, NSD3, NUAK2, NUDT16, OPTN, ORAI1, ORC1, P2RX5, P2RY10, PASK, PBXIP1, PCBP1, PCGF5, PFDN1, PFKFB2, PHC2, PIGC, PIK3CD, PIK3IP1, PKM, POLQ, POMT2, POU2F2, PRDM1, PSTPIP2, PXN, PXYLP1, RAB13, RASA1, RASSF5, RBMS1, RELB, RGCC, RNASE2, RNF144B, RNF187, RRM2, RUNX1, S100A8, S100P, S1PR1, SACK1G, SAP30, SCD, SCN8A, SEMA4C, SESN1, SFMBT2, SGMS2, SH2D3C, SHCBP1, SIPA1L2, SIRPG, SKAP1, SLA, SLAMF6, SLC22A15, SLC2A5, SMAP2, SNX20, SNX27, SOCS1, SP100, SPON1, SPON2, SPTSSB, SRGAP2, SSH2, ST8SIA1, STAM, SUN2, SYDE2, SYTL3, TBC1D4, TBCC, TCF7, TESPA1, THRA, TIGIT, TIPE1, TIPE2, TK1, TLE5, TMBIM1, TMEM43, TMSB4X, TNFAIP8, TNFSF8, TPRG1L, TPST1, TRAF1, TRAF3IP3, TRIM4, TSPAN14, TSPYL2, TXK, TXNIP, TYMS, UBE2H, UFD1, UGCG, UHRF1, UPP1, VAMP2, WASF2, WNT10A, WNT7A, WWP1, XKRX, XPC, ZBTB16, ZBTB24, ZDHHC7, ZNRD2
Column: 12920_2018_376_MOESM7_ESM.xlsx-GCA_T3_vs_Control_2-geneID
Caption: 1 (ENST00000359156) expression showed a log2 fold change (FC) of − 6.01 (p = 1.0**7**)  Table S4. Differential expression results CD4. (XLSX 272 kb)

Genes (293): ABCD2, ACSL1, ACVR1, ADGRE5, AGFG2, AIDA, ALOX5, ANKRD22, ANKRD55, AQP3, ARG1, ARHGAP15, ARL11, ASF1A, ATG16L2, ATP6V1G1, ATP8B4, AXIN2, BAX, BCAT1, BTG2, C3AR1, C5AR2, CALHM6, CASP4, CASP8AP2, CASS4, CBLL1, CCDC92, CCM2, CCND3, CCNH, CCR4, CD163, CD200R1, CD226, CD28, CD4, CD40LG, CD44, CD5, CD52, CD82, CD96, CDA, CDC42EP2, CDKN1B, CDR2, CEACAM4, CELF2, CEMIP2, CIAPIN1, CLEC4D, CLEC4E, COLGALT1, CPNE2, CREB5, CREBL2, CRLF3, CRYBG3, CSF3R, CTCF, CYLD, CYP4F3, CYSLTR1, CYSTM1, DAD1, DBP, DCK, DDX39A, DENND6A, DNAJB1, DRAM1, DSEL, DUSP16, DYNLL2, DYRK2, DYSF, EDEM1, EEF1D, EGR3, EPB41, ESYT1, ETS2, EXOC2, FAM117A, FAS, FBXO32, FCER1A, FCGR1A, FCGR2C, FDPS, FFAR2, FGD2, FGR, FKBP5, FMNL3, FOXO1, FPR2, FYB1, G6PD, GALM, GATA3, GCA, GCNT4, GCSAM, GIMAP5, GIPC1, GLT1D1, GLUL, GPCPD1, GPR15, GPR174, GPR18, GPR183, GSAP, HAL, HKDC1, HMGB2, HNRNPLL, HSPA6, ICOS, IFFO2, IFITM2, IFNGR1, IFNGR2, IGF2R, IKBKE, IL10RA, IL16, IL18, IL21R, IL23A, IL2RG, IL6ST, ILRUN, INPP4B, INSR, IRAG1, ISCU, ISG20, JDP2, JUND, KATNAL1, KIAA0513, KLF9, LDHB, LEPROTL1, LHFPL2, LILRA5, LIMD2, LIMK2, LIN7A, LPCAT2, LPXN, LRATD2, LRRC4, LRRC8D, LRRK2, LRRN2, LTA4H, LTB, LY9, MAP3K1, MARCKSL1, MARVELD1, MBD6, MCEMP1, MDH1, MYL12A, N4BP1, NCF1, NCOR2, NDRG3, NDST1, NECAP2, NEFL, NEIL1, NIPAL3, NLRC4, NLRP12, NOG, NR1D1, NSD3, NSMCE3, NUDT16, OXNAD1, P2RY10, P2RY8, PANK2, PASK, PBXIP1, PCBP1, PFKFB2, PGD, PGM2L1, PHC2, PHTF2, PIGC, PIK3IP1, PLBD1, PNMA1, PRDX1, PRRG4, PSTPIP2, PXYLP1, PYGL, RAB13, RAB44, RANBP9, RASA1, RASGRP2, RASSF5, RBMS1, RBP7, RELB, RETREG2, RFFL, RGCC, RNASE2, RNF144B, S100A8, S100P, S1PR1, SACK1G, SAP30, SDC3, SECTM1, SEMA4C, SESN1, SGMS2, SIRPG, SKAP1, SLA, SLAMF6, SLC11A1, SLC22A15, SLC2A5, SLC4A7, SMAP2, SNX20, SOCS1, SPON2, SPTAN1, SPTSSB, SRGAP2, SSH2, ST8SIA1, STAM, STAT5B, STK4, STS, SUSD4, TBCC, TERF2IP, TFEC, TIFA, TIMP1, TIPE1, TLE5, TLK2, TMSB4X, TNFAIP8, TNFSF8, TNIP1, TPRG1L, TPST1, TRAF3IP3, TRAM1, TRIP11, TSPYL1, TTC1, TXK, TXNIP, UBASH3B, UBE2H, UGCG, UPP1, VAMP2, VIM, VSIR, WDR82, WDR89, WNT10A, WNT7A, WWP1, XKRX, YBX3, YY1, ZBTB16, ZBTB24, ZCCHC7, ZDHHC7
Column: 12920_2018_376_MOESM7_ESM.xlsx-GCA_T4_vs_Control_2-geneID
Caption: 1 (ENST00000359156) expression showed a log2 fold change (FC) of − 6.01 (p = 1.0**7**)  Table S4. Differential expression results CD4. (XLSX 272 kb)

Genes (101): ACADSB, ACOT7, ACSL4, AIM2, AKT3, AMY2B, ANKRD22, APOL6, ARHGAP5, ARHGDIB, ATG14, BBS2, BTAF1, CALR, CAPN7, CASP4, CASP7, CBX7, CD53, CEP68, CFAP36, CHD6, CYLD, DBI, DENND11, DNAJA1, DNAJB11, DPP3, DTX3L, EGR3, EPSTI1, FANCA, FANCI, FBXO6, FEN1, FIGNL1, GBP1, GBP2, GBP4, GBP5, GTF2A2, GTF2IRD2B, HMGB1, HNRNPA3, IDH2, IFI35, IFIT2, IFIT3, IL11RA, IQGAP2, IRF1, IRF2, KDM3A, LAP3, LDHA, MCM2, MCM4, MIMS2, MRI1, MTHFD2, NBPF9, NMI, NPHP3, PARP6, PARP9, PASK, PCNA, PDIA6, PRC1, PSIP1, PSMA4, PSMA5, PSMB3, PSME1, PTCD2, PXK, RANBP1, RBBP8, SCD, SECTM1, SKP1, SLC1A4, SMG6, SNRPN, SRSF8, STAT1, TAP1, TFDP1, TMEM140, TPM4, TRAFD1, TRIM21, TRIM25, TTC3, TUBA1B, UBE2L6, WBP1, ZBP1, ZNF138, ZNF251, ZNF395
Column: 12920_2018_376_MOESM8_ESM.xlsx-GCA_T3_vs_T1-geneID
Caption: during the acute phase of disease and then normalising as disease quiesces. From the CD**8**  Table S5. Differential expression results CD8. (XLSX 1097 kb)

Genes (48): ANKRD22, ASPM, BCAT1, CCNB2, CD163, CD38, CDC6, CDK1, CEACAM4, CHD6, CLEC4E, DTL, DYRK2, EGR3, FABP5, FANCA, FCER1A, FLT3, GCA, GPATCH8, HMGB1, HMGB2, HMGN2, IL1R2, KCNA3, LMNB1, MCM2, MCM4, NFIL3, NUSAP1, PHC2, RBBP8, RRM2, S1PR1, SAP30, SOD2, SRGN, TFDP1, TLR8, TPST1, TPX2, TTC3, TTC39C, TYMS, UBE2L6, VSIG4, ZNF14, ZNF528
Column: 12920_2018_376_MOESM8_ESM.xlsx-GCA_T6_vs_T3-geneID
Caption: during the acute phase of disease and then normalising as disease quiesces. From the CD**8**  Table S5. Differential expression results CD8. (XLSX 1097 kb)

Genes (211): ABCD2, ACE, ACP3, ADAM9, ADAMTS1, ADGRE5, AGPAT4, AGTRAP, ANKRD44, ANKRD54, APBA2, APOL3, ARHGEF3, ASXL2, ATP8B4, BAZ2B, BCAT1, BCL2L11, BICD2, BST1, C3AR1, CCND2, CD163, CD200R1, CD28, CD5, CD53, CDA, CDC42SE2, CDKN1B, CEACAM4, CEBPD, CELF2, CFLAR, CLDND1, CLEC4D, CLEC4E, CLIC3, CNBP, COPS2, CREBL2, CSF3R, CYLD, CYP1B1, DAPK1, DAPK2, DDIT4, DENND6A, DYRK2, E2F3, EDARADD, EIF4G1, ERGIC1, FAN1, FBXW5, FCGR3A, FGR, FKBP5, FLT3, FLT3LG, FOS, FOXJ3, FUCA2, GALT, GAPT, GATA3, GFOD1, GLT1D1, GLUL, GOLGA7B, GPATCH8, GPR153, GPR174, GRAP2, GSAP, GSR, GSTK1, GUSB, HIVEP2, ID2, IFI44L, IGFBP7, IGSF9B, IL10RA, IL1R2, INPP4B, IRAK3, IRF1, IRF2BPL, IRF8, ISG20, ITGAM, ITPKB, JDP2, KANSL2, KATNAL1, KCNE1, KIAA0513, KIF13A, KIF13B, KLF12, KLF9, KLRD1, LAT2, LDLRAD3, LIN7A, LRATD2, LTB, MAPK1, MARVELD1, MCEMP1, MEX3C, MGST2, MPP1, MYLIP, N4BP1, NCOR2, NDST1, NELL2, NFIL3, NFKBIA, NIPAL3, NPAT, NPL, NPRL2, NTNG2, OAS3, OGFRL1, OSBPL5, P2RY10, PADI2, PADI4, PAG1, PARP8, PASK, PDZD4, PGD, PIK3AP1, PIK3CD, PLBD1, PLCG2, POLR3B, PRDM1, PTGDS, PTPN12, PTPN18, PTPRE, PYGL, QPCT, RAB13, RAB3D, RAB44, RBM25, RBP7, RGPD6, RGS19, RNASE2, RNASE6, S100A12, S100A8, S1PR1, SAP30, SCRIB, SERPINB1, SFXN1, SGTB, SH3BP2, SIGLEC7, SKP1, SLAMF1, SLC11A1, SLC1A5, SLC22A15, SLC7A7, SMAP2, SOCS1, SPIDR, SPON2, SRGN, STING1, SYTL3, TASOR2, TBL1XR1, TCF7, TFEB, THRAP3, TIMP2, TLE1, TLR4, TM6SF1, TMEM245, TMT1A, TOR4A, TSC22D3, TSPAN5, TTC39C, TUBA4A, TXNDC5, USB1, WHRN, WNT10A, WNT7A, XPO4, YPEL1, ZBED4, ZBTB18, ZC3H12D, ZDHHC7, ZFP36, ZNF14, ZNF217
Column: 12920_2018_376_MOESM8_ESM.xlsx-GCA_T1_vs_Control_1-geneID
Caption: during the acute phase of disease and then normalising as disease quiesces. From the CD**8**  Table S5. Differential expression results CD8. (XLSX 1097 kb)

Genes (614): ABCD2, ABHD5, ABI2, ABRAXAS1, ACE, ACOT7, ACP3, ACTG1, ADAM9, ADAMTS1, ADGRE5, AGPAT4, AGTRAP, AIM2, AK2, AKAP11, AKIRIN2, ALDH2, ALG12, ALOX5, ANKH, ANKRD12, ANKRD13D, ANXA11, ANXA5, AP3S1, APBA2, ARG1, ARHGAP15, ARHGAP5, ARHGDIB, ARL10, ARMC6, ARMH1, ARPC2, ARPC5, ARRB2, ASCC1, ASF1B, ASNS, ASPM, ATAD1, ATG14, ATM, ATP8B2, ATP8B4, ATP9B, AXIN2, B2M, B4GALT4, BACE1, BBS1, BCAT1, BCL2L1, BICDL1, BIRC5, BORCS8, BPI, BRK1, BUB1, C16orf54, CALM1, CALR, CALU, CAMP, CAP1, CAPN7, CASP4, CASP8AP2, CBFA2T2, CBX7, CCDC6, CCL4, CCNA2, CCNB1, CCNB2, CCND3, CCT5, CD163, CD24, CD38, CD53, CD63, CD7, CD82, CDA, CDC20, CDC6, CDCA5, CDK1, CDK2AP1, CDKN1B, CDR2, CEACAM4, CEACAM8, CEBPA, CEBPB, CEBPD, CELF2, CENPF, CEP55, CEP68, CFL1, CFLAR, CHAF1A, CHD3, CHD4, CHD6, CHP1, CKAP2L, CKS2, CLDND1, CLEC2D, CLEC4D, CLEC4E, CLIC1, CLIC3, CLSPN, CMIP, CNTNAP1, COPS2, CORO1C, COX5A, CPD, CPNE1, CRAMP1, CREBL2, CRELD2, CRIP2, CRYBG3, CSNK1D, CTBP1, CTPS1, CUBN, CYB561D2, CYFIP2, CYLD, CYP4F3, CYTIP, DBI, DCAF1, DCP1A, DDIT4, DDOST, DEFA1, DEPDC1B, DGKE, DHFR, DLG4, DNAJB11, DNAJB6, DNMT3A, DOK3, DTL, DUSP16, DYRK2, ECT2, EDARADD, EDEM1, EEF2K, EIF2AK1, ELOVL1, EMB, ENO2, EPHX1, ERRFI1, EXTL3, EZH2, FABP5, FAM117A, FANCA, FAR2, FBN2, FBXL16, FBXL3, FBXO6, FBXW5, FCGR3A, FEN1, FGFRL1, FGR, FKBP5, FLI1, FLT3, FLT3LG, FMNL3, FYN, G6PD, GALC, GALNT10, GALT, GAPDH, GATA3, GCA, GFOD1, GGA2, GGT7, GIMAP5, GINS2, GLRX, GLT1D1, GLUL, GOLGA1, GOLGA7B, GPATCH8, GPR174, GRAP2, GSR, GSTK1, GSTP1, GTPBP10, GTSE1, GUSB, GZMB, H2AX, HABP4, HAL, HAPLN3, HCLS1, HERPUD1, HID1, HK3, HLA-DQA1, HMGB1, HMGB2, HNRNPDL, HSPA5, ID2, IFI44L, IGF2R, IGSF9B, IKZF1, IL10RA, IL11RA, IL16, IL1R2, IL23A, IL2RG, IL32, ILF2, INPP4B, INSR, IQGAP2, IRAK1, IRAK3, IRF2BPL, IRF8, ISCU, ISG20, ITGAE, ITGAM, ITPKB, JADE1, JDP2, KATNAL1, KCNA3, KCNE3, KCTD7, KDM2A, KDM3A, KDM7A, KIAA0513, KIF11, KIF13A, KIF13B, KIF18A, KIF22, KIF2C, KIF4A, KIFC1, KLF12, KLF9, KLHL24, KLHL28, KLHL9, KLRD1, KMT2A, KNL1, KPNA2, KPNA5, LAT, LAT2, LATS2, LCN2, LCNL1, LDHA, LDLRAD3, LEPROTL1, LHFPL2, LIMD2, LIN7A, LMNB1, LPCAT1, LRATD2, LRIG2, LRRC4, LRRC59, LTB, LTF, LYPLA1, LYRM7, MACROH2A1, MAML2, MAP3K14, MAPK1, MAPK3, MARVELD1, MAST4, MBNL1, MCEMP1, MCF2L, MCM2, MCM3, MCM4, MCUB, MESD, METRNL, MIF4GD, MKI67, MMP8, MPO, MPZL3, MRC2, MSI2, MSN, MSRB1, MTERF4, MTHFD1, MTHFD2, MVD, MX1, MYBL2, MYL6, MYO1G, N4BP1, NASP, NBPF15, NBPF19, NCAPG, NCOR2, NDC80, NDST1, NEFL, NELL2, NETO2, NFIC, NFIL3, NFKBIA, NFX1, NLGN2, NLRC4, NME1, NMT2, NPAT, NR1D1, NR3C1, NR3C2, NSD3, NT5E, NTAQ1, NTNG2, NUAK2, NUSAP1, OSBPL5, OVGP1, P2RX5, PADI2, PADI4, PAG1, PALM2AKAP2, PANX1, PASK, PBXIP1, PCED1B, PCMT1, PCNA, PCNX2, PDE4A, PDE4DIP, PDIA4, PDIA6, PDZD4, PEBP1, PFN1, PGD, PHB1, PHC2, PHF3, PI16, PIAS1, PIK3CA, PIK3CD, PIP4K2A, PLBD1, PLCD1, PLCG2, PLEKHB1, PLK1, PLOD1, PLXNA1, PLXNA3, PNMA1, POLQ, POU2F2, POU6F1, PPARD, PPIA, PPIB, PPIG, PPP1CA, PPP1R2, PPP2R5A, PRDM1, PRF1, PRR11, PSIP1, PSMA1, PSMA5, PSMA6, PSME3, PTGDS, PTGER4, PTP4A2, PTPN12, PTPN18, PTPN9, PTPRE, PTTG1, PXN, PYGL, QPCT, RAB13, RAB3D, RAB3GAP1, RAB44, RAP1GDS1, RBBP8, RBL2, RBM12B, RBM4, RBM43, RCAN3, RCHY1, RCN1, RELL2, REPS2, RGCC, RGPD6, RGS19, RHBDF2, RHOF, RLIM, RMI2, RNASE2, RPL22, RPS24, RPS6KA5, RRM2, RSF1, RUNX1, RUNX3, S100A12, S100A8, S100P, S1PR1, SAP30, SARM1, SCAF11, SCD, SCYL3, SEC11A, SECISBP2L, SELENOM, SERPINB1, SGSH, SGSM2, SGTB, SH3BP2, SH3PXD2A, SHCBP1, SIGLEC7, SKP1, SLA, SLAMF6, SLC18B1, SLC1A4, SLC1A5, SLC22A15, SLC25A5, SLC2A5, SLC5A3, SLC7A5, SMAP2, SMG6, SMYD5, SNRPN, SNTB2, SNX1, SOCS1, SORT1, SPIDR, SPON2, SQSTM1, SRGN, SRSF8, SSBP2, SSH2, STAT5B, STING1, STMN1, STS, STXBP1, SUB1, SUSD1, SUSD3, SUSD4, SVIP, SYNE3, SYTL3, TAGAP, TASOR2, TBL1XR1, TCF7, TCP11L2, TESC, TESPA1, TFDP1, TFDP2, TFEB, TIMELESS, TIMM10B, TIPE1, TK1, TM6SF1, TMED4, TMEM138, TMEM200A, TMEM245, TMEM63A, TMEM65, TMSB4X, TMT1A, TNFAIP8, TNFRSF25, TOP2A, TOP3A, TOR1A, TOR4A, TP53BP1, TPM4, TPPP, TPST1, TPX2, TRADD, TRAF1, TSC22D3, TSHZ3, TSPAN5, TTBK2, TTC3, TTC38, TTC39C, TUBA1B, TUBA4A, TUBB4B, TXN, TXNDC5, TYMS, TYROBP, TYW5, UBE2A, UBE2E3, UBE2L3, UBQLN2, UCK2, UFL1, UHRF1, UQCRH, USB1, USF1, USP35, VNN1, VPS26A, VPS35, VSIG1, WHAMM, WNT10A, WNT7A, WRAP53, XPC, XPO4, YPEL1, YWHAE, ZBED4, ZBTB24, ZBTB25, ZC3H12D, ZDHHC11B, ZDHHC7, ZFP36, ZFP36L1, ZFPM1, ZKSCAN8, ZMAT1, ZNF101, ZNF134, ZNF14, ZNF273, ZNF274, ZNF395, ZNF764, ZNF827, ZNF862, ZSCAN25
Column: 12920_2018_376_MOESM8_ESM.xlsx-GCA_T2_vs_Control_1-geneID
Caption: during the acute phase of disease and then normalising as disease quiesces. From the CD**8**  Table S5. Differential expression results CD8. (XLSX 1097 kb)

Paper: PMC6057030 (part 1 of 3)
